Paper: PMC10776601 (part 39 of 47)
Source: Rummagene, which extracts columns of genes from supplementary tables. Genes are given as human symbols even where the study used another organism, and not in the table's order.

Column: 41598_2024_51427_MOESM2_ESM.xlsx-16_shMfn1_TMZ_Jensen_Enrichr-Unnamed_172
Caption: DMSO and shMfn1 TMZ cells, respectively, detected in three replicates per condition (Supplementary Dataset **S1**)  Supplementary Dataset S1
Genes (21): ACLY, AGT, AHNAK, ASAH1, ASNS, BAX, CTNNA1, ESD, FABP5, FKBP4, GRN, HNRNPA2B1, KHSRP, MRI1, PIN1, PSMB4, PSMB7, PSMC6, SORT1, STX7, YKT6

Column: 41598_2024_51427_MOESM2_ESM.xlsx-16_shMfn1_TMZ_Jensen_Enrichr-Unnamed_173
Caption: DMSO and shMfn1 TMZ cells, respectively, detected in three replicates per condition (Supplementary Dataset **S1**)  Supplementary Dataset S1
Genes (21): ACAT2, AHNAK, ASAH1, ASS1, CNPY3, CPE, EEF2, FKBP3, FLNA, GSTP1, ILF3, NRAS, PSAP, PSMB4, PSMC3, PSMC4, RUVBL1, SF3B1, SOD1, STUB1, TCEA1

Column: 41598_2024_51427_MOESM2_ESM.xlsx-16_shMfn1_TMZ_Jensen_Enrichr-Unnamed_174
Caption: DMSO and shMfn1 TMZ cells, respectively, detected in three replicates per condition (Supplementary Dataset **S1**)  Supplementary Dataset S1
Genes (22): AHNAK, APEX1, CCT8, COPS3, FABP5, FKBP9, GSTP1, HDGF, HSP90B1, IGFBP7, KPNA4, NRAS, P4HB, PGD, PPP1CA, PSMB5, RBMXL1, RPL12, SF3A1, SULF2, TPP2, VCL

Column: 41598_2024_51427_MOESM2_ESM.xlsx-16_shMfn1_TMZ_Jensen_Enrichr-Unnamed_175
Caption: DMSO and shMfn1 TMZ cells, respectively, detected in three replicates per condition (Supplementary Dataset **S1**)  Supplementary Dataset S1
Genes (22): ACO1, AGRN, ATP6V1A, BAG6, CCT7, CIAPIN1, FKBP4, GSN, GSTP1, ILF2, KPNA2, NSFL1C, NUCLEOLIN, PLTP, PSMB5, PSMC1, PSMC4, PSMC5, RPL11, RPL12, RPS15A, SOD1

Column: 41598_2024_51427_MOESM2_ESM.xlsx-16_shMfn1_TMZ_Jensen_Enrichr-Unnamed_176
Caption: DMSO and shMfn1 TMZ cells, respectively, detected in three replicates per condition (Supplementary Dataset **S1**)  Supplementary Dataset S1
Genes (22): ACLY, ACO2, APEX1, API5, ARPC2, BCL2L13, EIF3A, FKBP1A, FKBP3, GLB1, HADH, HSPA13, MDH1, PDCD6, PSMB2, PSMC2, RPL11, RPL12, RPS15A, RTN3, SNRPE, YKT6

Column: 41598_2024_51427_MOESM2_ESM.xlsx-16_shMfn1_TMZ_Jensen_Enrichr-Unnamed_177
Caption: DMSO and shMfn1 TMZ cells, respectively, detected in three replicates per condition (Supplementary Dataset **S1**)  Supplementary Dataset S1
Genes (21): AAK1, CD9, COPB2, COPS8, CSE1L, FKBP4, FUS, HSPA13, ILF3, KPNA3, KPNB1, LDLR, MDH2, PSMA7, PSMB2, PSMB3, PSMC1, RAB10, RPL11, SERBP1, STIP1

Column: 41598_2024_51427_MOESM2_ESM.xlsx-16_shMfn1_TMZ_Jensen_Enrichr-Unnamed_178
Caption: DMSO and shMfn1 TMZ cells, respectively, detected in three replicates per condition (Supplementary Dataset **S1**)  Supplementary Dataset S1
Genes (19): ABI1, CCT5, EEF2, ESD, GSS, HSPA13, NES, NUCB1, NUCLEOLIN, PIN1, PMEL, PPP1R7, PROS1, PSMA7, PSMB3, PSMB6, PSMC2, RPS9, SNRPA

Column: 41598_2024_51427_MOESM2_ESM.xlsx-16_shMfn1_TMZ_Jensen_Enrichr-Unnamed_179
Caption: DMSO and shMfn1 TMZ cells, respectively, detected in three replicates per condition (Supplementary Dataset **S1**)  Supplementary Dataset S1
Genes (21): CCT4, COPS4, CTNNB1, CUL1, ERP29, GSR, HDGF, ITGB1, LMAN2, MPI, PPP1R7, PSAP, PSMA7, PSMB6, PSMB7, RPS7, SERBP1, TPP2, TXNDC9, VCP, ZYX

Column: 41598_2024_51427_MOESM2_ESM.xlsx-16_shMfn1_TMZ_Jensen_Enrichr-Unnamed_180
Caption: DMSO and shMfn1 TMZ cells, respectively, detected in three replicates per condition (Supplementary Dataset **S1**)  Supplementary Dataset S1
Genes (20): ABI1, ACO1, ARCN1, ARL3, ATXN10, COPA, COPS3, DYNC1H1, FKBP9, IGFBP7, KLC1, LMAN2, MCM7, NUCB1, PLOD1, PSMB1, PSMB4, PSMB6, PSMB7, RPS8

Column: 41598_2024_51427_MOESM2_ESM.xlsx-16_shMfn1_TMZ_Jensen_Enrichr-Unnamed_181
Caption: DMSO and shMfn1 TMZ cells, respectively, detected in three replicates per condition (Supplementary Dataset **S1**)  Supplementary Dataset S1
Genes (21): CIAPIN1, COPB1, COPS8, ETFA, FKBP4, GLO1, GSN, HSP90B1, KTN1, NRAS, NSFL1C, PARK7, PLTP, PSMB1, PSMB4, PSMB7, RPS5, SPP1, TPT1, VIM, ZYX

Column: 41598_2024_51427_MOESM2_ESM.xlsx-16_shMfn1_TMZ_Jensen_Enrichr-Unnamed_182
Caption: DMSO and shMfn1 TMZ cells, respectively, detected in three replicates per condition (Supplementary Dataset **S1**)  Supplementary Dataset S1
Genes (21): AGRN, APEH, API5, COPS6, CORO1C, ETFB, GMPS, HSPA1A, HSPA1L, KPNB1, NIT2, NRAS, NUCB1, PFKM, PSMB4, PSMB5, PSMC5, RPS3, RPS6, RTN4, SPP1

Column: 41598_2024_51427_MOESM2_ESM.xlsx-16_shMfn1_TMZ_Jensen_Enrichr-Unnamed_183
Caption: DMSO and shMfn1 TMZ cells, respectively, detected in three replicates per condition (Supplementary Dataset **S1**)  Supplementary Dataset S1
Genes (19): AP2B1, BAG6, CIAPIN1, COPS5, EIF4G1, FLNA, FUS, HSP90B1, MRI1, NRAS, PDCD6, PSMB5, PSMC6, PTBP1, RPL10A, RPS15A, RPS3, RPSA, SNRPA

Column: 41598_2024_51427_MOESM2_ESM.xlsx-16_shMfn1_TMZ_Jensen_Enrichr-Unnamed_184
Caption: DMSO and shMfn1 TMZ cells, respectively, detected in three replicates per condition (Supplementary Dataset **S1**)  Supplementary Dataset S1
Genes (19): ACAT2, AGRN, ARCN1, ARPC2, CORO1C, CSE1L, EEF2, FLNA, FLNB, HSP90AB1, IPO7, PSMB2, PSMB5, PSMC3, RAB5C, RPS15A, SCPEP1, STIP1, TRNT1

Column: 41598_2024_51427_MOESM2_ESM.xlsx-16_shMfn1_TMZ_Jensen_Enrichr-Unnamed_185
Caption: DMSO and shMfn1 TMZ cells, respectively, detected in three replicates per condition (Supplementary Dataset **S1**)  Supplementary Dataset S1
Genes (19): ARL3, ARPC3, BCL2L13, CAPZB, COPS4, CORO1B, FABP5, FLNB, G3BP1, GPNMB, ILF2, IPO5, PDCD6, PPP1CA, PROS1, PSMB2, RPS15A, RPS2, WDR1

Column: 41598_2024_51427_MOESM2_ESM.xlsx-16_shMfn1_TMZ_Jensen_Enrichr-Unnamed_186
Caption: DMSO and shMfn1 TMZ cells, respectively, detected in three replicates per condition (Supplementary Dataset **S1**)  Supplementary Dataset S1
Genes (18): AP1M1, ATXN2L, CKB, COPS2, COPS3, CSE1L, GLO1, HSP90B1, MCM7, NUDT21, PLOD1, PPP1CB, PSMB2, PSMB3, PSMC4, RPS2, SDCBP, SPR

Column: 41598_2024_51427_MOESM2_ESM.xlsx-16_shMfn1_TMZ_Jensen_Enrichr-Unnamed_187
Caption: DMSO and shMfn1 TMZ cells, respectively, detected in three replicates per condition (Supplementary Dataset **S1**)  Supplementary Dataset S1
Genes (18): AAK1, ACLY, AGA, APEX1, BAG6, CKB, CUL1, EFTUD2, MAN2A1, ME1, NSFL1C, PARK7, PPP1R7, PROS1, PSMB3, PSMC5, SCPEP1, TRAPPC3

Column: 41598_2024_51427_MOESM2_ESM.xlsx-16_shMfn1_TMZ_Jensen_Enrichr-Unnamed_188
Caption: DMSO and shMfn1 TMZ cells, respectively, detected in three replicates per condition (Supplementary Dataset **S1**)  Supplementary Dataset S1
Genes (18): AGA, APEH, API5, BCL2L13, CAPZB, COPS6, ERC1, ILF3, LMAN2, MRI1, NRDC, PIN1, PLOD1, PPP1R7, PSAP, PSMC1, PSMC6, RPL15

Column: 41598_2024_51427_MOESM2_ESM.xlsx-16_shMfn1_TMZ_Jensen_Enrichr-Unnamed_189
Caption: DMSO and shMfn1 TMZ cells, respectively, detected in three replicates per condition (Supplementary Dataset **S1**)  Supplementary Dataset S1
Genes (18): ACAT2, COPS5, CPE, FUS, LMAN2, NUCLEOLIN, PARK7, PGK1, PGLS, PSMB1, PSMC2, PSMC3, RPL10A, RPL15, RPS27A, RUVBL2, SPR, STIP1

Column: 41598_2024_51427_MOESM2_ESM.xlsx-16_shMfn1_TMZ_Jensen_Enrichr-Unnamed_190
Caption: DMSO and shMfn1 TMZ cells, respectively, detected in three replicates per condition (Supplementary Dataset **S1**)  Supplementary Dataset S1
Genes (18): APEH, ARPC2, ATP6V1H, BZW2, G3BP1, GOT2, HSP90B1, KHSRP, PSMB1, PSMC4, RPS27A, SCRN1, SERBP1, SIAE, SPP1, TNPO1, TPP2, UBE2V2

Column: 41598_2024_51427_MOESM2_ESM.xlsx-16_shMfn1_TMZ_Jensen_Enrichr-Unnamed_191
Caption: DMSO and shMfn1 TMZ cells, respectively, detected in three replicates per condition (Supplementary Dataset **S1**)  Supplementary Dataset S1
Genes (18): ABI1, ACO1, ADAMTS1, AP2S1, APEX1, ARPC3, ARPC4, ATP6V1D, BAG6, CFL2, ESD, IPO7, NEO1, RPL10A, RPS3, SIAE, SPP1, YKT6

Column: 41598_2024_51427_MOESM2_ESM.xlsx-16_shMfn1_TMZ_Jensen_Enrichr-Unnamed_192
Caption: DMSO and shMfn1 TMZ cells, respectively, detected in three replicates per condition (Supplementary Dataset **S1**)  Supplementary Dataset S1
Genes (18): ACO2, AP1G1, AP1M1, ARPC5, BCL2L13, BZW2, COPS2, FLNA, GSN, IDH3A, IPO5, PPIH, PSAP, PSMC1, RPS3, RUVBL1, YKT6, ZYX

Column: 41598_2024_51427_MOESM2_ESM.xlsx-16_shMfn1_TMZ_Jensen_Enrichr-Unnamed_193
Caption: DMSO and shMfn1 TMZ cells, respectively, detected in three replicates per condition (Supplementary Dataset **S1**)  Supplementary Dataset S1
Genes (18): AAK1, CAPZA1, COPS8, EEF2, FLNA, FLNB, GSN, HSP90AA1, HSPA8, IGFBP7, IPO7, KPNA4, ME1, NUCB1, PKLR, PPP1CB, SNRPE, STIP1

Column: 41598_2024_51427_MOESM2_ESM.xlsx-16_shMfn1_TMZ_Jensen_Enrichr-Unnamed_194
Caption: DMSO and shMfn1 TMZ cells, respectively, detected in three replicates per condition (Supplementary Dataset **S1**)  Supplementary Dataset S1
Genes (18): CIAPIN1, COPS4, EFHD2, EPHX1, ESD, FKBP4, FLNB, IPO5, IPO9, KPNA2, MDH1, NIT2, PIN1, PKLR, PLTP, PSMC2, RANGAP1, RPS2

Column: 41598_2024_51427_MOESM2_ESM.xlsx-16_shMfn1_TMZ_Jensen_Enrichr-Unnamed_195
Caption: DMSO and shMfn1 TMZ cells, respectively, detected in three replicates per condition (Supplementary Dataset **S1**)  Supplementary Dataset S1
Genes (18): ABI1, AGRN, CKB, COPS3, CPE, ERC1, HADH, KPNB1, MDH1, MDH2, NES, NRDC, PPP1CB, PSAP, RAD23B, RPS2, TBCD, TXNDC5

Column: 41598_2024_51427_MOESM2_ESM.xlsx-16_shMfn1_TMZ_Jensen_Enrichr-Unnamed_196
Caption: DMSO and shMfn1 TMZ cells, respectively, detected in three replicates per condition (Supplementary Dataset **S1**)  Supplementary Dataset S1
Genes (18): AGA, CAPZA2, CKB, GSS, IGFBP7, IPO9, ITGB1, KPNA3, MDH2, MSN, NPEPL1, NSFL1C, PDCD6, PGLS, PPID, RUVBL2, TPP2, TRAPPC3

Column: 41598_2024_51427_MOESM2_ESM.xlsx-16_shMfn1_TMZ_Jensen_Enrichr-Unnamed_197
Caption: DMSO and shMfn1 TMZ cells, respectively, detected in three replicates per condition (Supplementary Dataset **S1**)  Supplementary Dataset S1
Genes (18): ACO1, AGA, ASNS, CDH2, CFL2, COPS6, CSE1L, DNM1L, GSR, GSS, HSPA2, MCM3, MCM7, PLTP, RPL15, SNRPA, TCEA1, USP5

Column: 41598_2024_51427_MOESM2_ESM.xlsx-16_shMfn1_TMZ_Jensen_Enrichr-Unnamed_198
Caption: DMSO and shMfn1 TMZ cells, respectively, detected in three replicates per condition (Supplementary Dataset **S1**)  Supplementary Dataset S1
Genes (17): ACO2, API5, COPS5, CTNNB1, EEF2, ETFA, GSR, MCM4, NRDC, PCOLCE, PROS1, RPL15, RPS27A, RUVBL1, TNPO1, TUBB4B, VCP

Column: 41598_2024_51427_MOESM2_ESM.xlsx-16_shMfn1_TMZ_Jensen_Enrichr-Unnamed_199
Caption: DMSO and shMfn1 TMZ cells, respectively, detected in three replicates per condition (Supplementary Dataset **S1**)  Supplementary Dataset S1
Genes (18): ACP1, AGT, ARPC2, CNPY3, COPS3, COPS8, DDX5, ETFB, FUS, HDGF, IGF2R, LAMP2, MCM5, PLOD1, RPS27A, RUVBL2, SIAE, TUBB4B

Column: 41598_2024_51427_MOESM2_ESM.xlsx-16_shMfn1_TMZ_Jensen_Enrichr-Unnamed_200
Caption: DMSO and shMfn1 TMZ cells, respectively, detected in three replicates per condition (Supplementary Dataset **S1**)  Supplementary Dataset S1
Genes (18): AGT, ARPC3, CFL2, COPG2, CXCL10, EEF2, ERP44, ILF2, KPNA4, NES, NSFL1C, PARK7, PRKG1, PSMD12, PTBP1, SIAE, SNRPA1, YKT6

Column: 41598_2024_51427_MOESM2_ESM.xlsx-16_shMfn1_TMZ_Jensen_Enrichr-Unnamed_201
Caption: DMSO and shMfn1 TMZ cells, respectively, detected in three replicates per condition (Supplementary Dataset **S1**)  Supplementary Dataset S1
Genes (17): ACLY, APEH, ARPC2, COPG1, COPS4, DNAJC9, EIF4G1, EIF5A, ERP44, KPNA2, LDLR, NACA, PSMC5, PSMD11, RUVBL1, SCPEP1, YKT6

Column: 41598_2024_51427_MOESM2_ESM.xlsx-16_shMfn1_TMZ_Jensen_Enrichr-Unnamed_202
Caption: DMSO and shMfn1 TMZ cells, respectively, detected in three replicates per condition (Supplementary Dataset **S1**)  Supplementary Dataset S1
Genes (18): AAK1, ACTR2, CAPRIN1, CAPZB, COPS2, COPS3, GSN, ITGB1, KPNA3, LAMP2, LDLR, MAD2L1, MCM6, PROCR, PSMC5, PSMC6, RBM8A, RPL10A

Column: 41598_2024_51427_MOESM2_ESM.xlsx-16_shMfn1_TMZ_Jensen_Enrichr-Unnamed_203
Caption: DMSO and shMfn1 TMZ cells, respectively, detected in three replicates per condition (Supplementary Dataset **S1**)  Supplementary Dataset S1
Genes (18): ALB, BZW2, CSF1, EIF5B, FABP5, GAPDH, GNB1, GSN, ILF3, KPNA4, MCM7, NSFL1C, PIN1, PKLR, PSMC6, PSMD14, SPR, TPD52

Column: 41598_2024_51427_MOESM2_ESM.xlsx-16_shMfn1_TMZ_Jensen_Enrichr-Unnamed_204
Caption: DMSO and shMfn1 TMZ cells, respectively, detected in three replicates per condition (Supplementary Dataset **S1**)  Supplementary Dataset S1
Genes (18): AAK1, ACTG2, BZW1, CDK2, COPS6, ETFA, FABP5, HSP90AA1, KPNA2, MAP2K1, MCM2, MDH1, ME1, NUCLEOLIN, PKLR, PSMD13, SERBP1, TPP2

Column: 41598_2024_51427_MOESM2_ESM.xlsx-16_shMfn1_TMZ_Jensen_Enrichr-Unnamed_205
Caption: DMSO and shMfn1 TMZ cells, respectively, detected in three replicates per condition (Supplementary Dataset **S1**)  Supplementary Dataset S1
Genes (18): ABI1, ACO1, ACTG1, ADSL, COPS5, COPS8, DDX1, EOGT, ETFB, GNAS, HSPA1L, IPO7, KPNA3, MDH1, MTPN, PGM2, RPS7, SERBP1

Column: 41598_2024_51427_MOESM2_ESM.xlsx-16_shMfn1_TMZ_Jensen_Enrichr-Unnamed_206
Caption: DMSO and shMfn1 TMZ cells, respectively, detected in three replicates per condition (Supplementary Dataset **S1**)  Supplementary Dataset S1
Genes (18): ABI1, ACO2, ARPC2, CUL1, CYCS, EIF4G1, ERC1, ERP29, HSPA1L, IPO5, MDH2, NUCB1, PDCD6IP, PPP1CB, PTBP1, RAB1A, TPD52, USP5

Column: 41598_2024_51427_MOESM2_ESM.xlsx-16_shMfn1_TMZ_Jensen_Enrichr-Unnamed_207
Caption: DMSO and shMfn1 TMZ cells, respectively, detected in three replicates per condition (Supplementary Dataset **S1**)  Supplementary Dataset S1
Genes (18): AGRN, ARPC3, CDH2, CMPK1, COPS8, CPE, DPP3, GSS, HDAC2, ITGB1, MAP2K1, MDH2, NUCB1, PGLS, PPP1CB, RPS8, SCPEP1, VBP1

Column: 41598_2024_51427_MOESM2_ESM.xlsx-16_shMfn1_TMZ_Jensen_Enrichr-Unnamed_208
Caption: DMSO and shMfn1 TMZ cells, respectively, detected in three replicates per condition (Supplementary Dataset **S1**)  Supplementary Dataset S1
Genes (18): AGRN, AHSA1, BAG6, CANT1, CAPZB, COPE, COPS2, CSF1, GSR, GSS, IPO9, NIT2, PLAA, RPS6, RPS7, RUVBL2, TNPO1, WDR1

Column: 41598_2024_51427_MOESM2_ESM.xlsx-16_shMfn1_TMZ_Jensen_Enrichr-Unnamed_209
Caption: DMSO and shMfn1 TMZ cells, respectively, detected in three replicates per condition (Supplementary Dataset **S1**)  Supplementary Dataset S1
Genes (18): AAK1, CDH2, CNPY3, CSF1, EIF4G1, FDPS, GSR, KIF5B, MCM7, NEO1, PDCD6, PICALM, PPIB, RANGAP1, ROCK2, SPR, TUBB4B, USP5

Column: 41598_2024_51427_MOESM2_ESM.xlsx-16_shMfn1_TMZ_Jensen_Enrichr-Unnamed_210
Caption: DMSO and shMfn1 TMZ cells, respectively, detected in three replicates per condition (Supplementary Dataset **S1**)  Supplementary Dataset S1
Genes (17): AGT, AP1G1, CSE1L, ETFB, FKBP4, HSPA8, ITGB1, NRDC, PDCD6, PGD, PGM1, PIN1, RAD23B, RPS8, RUVBL1, TUBB4B, WBP2

Column: 41598_2024_51427_MOESM2_ESM.xlsx-16_shMfn1_TMZ_Jensen_Enrichr-Unnamed_211
Caption: DMSO and shMfn1 TMZ cells, respectively, detected in three replicates per condition (Supplementary Dataset **S1**)  Supplementary Dataset S1
Genes (18): AGT, API5, ARCN1, CAPZB, CPE, CSE1L, HSP90AB1, IDH3A, ILF2, KPNB1, LAMP2, ME1, PKM, PROS1, RAB1B, RPS6, RUVBL2, SULF2

Column: 41598_2024_51427_MOESM2_ESM.xlsx-16_shMfn1_TMZ_Jensen_Enrichr-Unnamed_212
Caption: DMSO and shMfn1 TMZ cells, respectively, detected in three replicates per condition (Supplementary Dataset **S1**)  Supplementary Dataset S1
Genes (18): AP2M1, ATXN2L, CFL2, CNPY3, ERC1, ERP44, FUS, GM2A, HK1, HSP90AA1, NPEPL1, PPID, PROS1, SRSF1, SULF2, TPP2, UBE2D3, WDR1

Column: 41598_2024_51427_MOESM2_ESM.xlsx-16_shMfn1_TMZ_Jensen_Enrichr-Unnamed_213
Caption: DMSO and shMfn1 TMZ cells, respectively, detected in three replicates per condition (Supplementary Dataset **S1**)  Supplementary Dataset S1
Genes (18): ACLY, ACO1, AP1G1, CASP8, CLSTN1, DNAJC9, ERP44, MCM7, NONO, PGD, PGLS, PSMC5, RANGAP1, RUVBL1, SH3GL1, SNRPA, SRI, UBE2D3

Column: 41598_2024_51427_MOESM2_ESM.xlsx-16_shMfn1_TMZ_Jensen_Enrichr-Unnamed_214
Caption: DMSO and shMfn1 TMZ cells, respectively, detected in three replicates per condition (Supplementary Dataset **S1**)  Supplementary Dataset S1
Genes (18): ACO2, ATP6V1A, CBX1, CLSTN1, DNM1L, ERC1, ETFA, GM2A, ILF2, ILF3, LAMP2, LCP1, PLOD3, PPM1F, PSMC5, PSMC6, RAD23B, TPM4

Column: 41598_2024_51427_MOESM2_ESM.xlsx-16_shMfn1_TMZ_Jensen_Enrichr-Unnamed_215
Caption: DMSO and shMfn1 TMZ cells, respectively, detected in three replicates per condition (Supplementary Dataset **S1**)  Supplementary Dataset S1
Genes (18): AP1G1, ATXN2L, COPS4, COPS8, DNM1L, ETFB, FABP5, IDI1, KPNA4, MCM6, NPEPL1, NUCLEOLIN, PLOD2, PLOD3, PSMC6, SRM, STX7, TNPO1

Column: 41598_2024_51427_MOESM2_ESM.xlsx-16_shMfn1_TMZ_Jensen_Enrichr-Unnamed_216
Caption: DMSO and shMfn1 TMZ cells, respectively, detected in three replicates per condition (Supplementary Dataset **S1**)  Supplementary Dataset S1
Genes (17): ACLY, CASP3, COPS3, ERP29, FABP5, GAPDH, KPNA2, MCM3, NEO1, NIT2, PLOD1, PLOD2, SCPEP1, SELENBP1, SERBP1, TPM1, VCP

Column: 41598_2024_51427_MOESM2_ESM.xlsx-16_shMfn1_TMZ_Jensen_Enrichr-Unnamed_217
Caption: DMSO and shMfn1 TMZ cells, respectively, detected in three replicates per condition (Supplementary Dataset **S1**)  Supplementary Dataset S1
Genes (18): ABI1, ACTR3, ATP1B3, CAPZB, DDX5, EFHD2, FKBP9, GANAB, ILF3, KPNA3, MCM4, MET, NES, NSFL1C, PARK7, PLOD1, PRKG1, SERBP1

Column: 41598_2024_51427_MOESM2_ESM.xlsx-16_shMfn1_TMZ_Jensen_Enrichr-Unnamed_218
Caption: DMSO and shMfn1 TMZ cells, respectively, detected in three replicates per condition (Supplementary Dataset **S1**)  Supplementary Dataset S1
Genes (18): ABI1, ACTR2, APEH, COPA, COPS6, EIF4G1, ERC1, FKBP4, IDH3A, MCM2, MCM5, NUCB1, NUCLEOLIN, PARK7, PUF60, SDHA, SPR, TPD52

Column: 41598_2024_51427_MOESM2_ESM.xlsx-16_shMfn1_TMZ_Jensen_Enrichr-Unnamed_219
Caption: DMSO and shMfn1 TMZ cells, respectively, detected in three replicates per condition (Supplementary Dataset **S1**)  Supplementary Dataset S1
Genes (17): AGRN, ALDH9A1, APEH, COPS5, DNM1L, ERP29, FKBP3, HSP90AA1, ITGB1, MAP2K1, NUCB1, PDIA6, RBBP4, RBM8A, RPL10A, SCRN1, SNRPA1

Column: 41598_2024_51427_MOESM2_ESM.xlsx-16_shMfn1_TMZ_Jensen_Enrichr-Unnamed_220
Caption: DMSO and shMfn1 TMZ cells, respectively, detected in three replicates per condition (Supplementary Dataset **S1**)  Supplementary Dataset S1
Genes (18): ADAMTS1, AGRN, ATP5MF, CSF1, DNAJC9, FKBP9, HSPA1A, KPNB1, MCM7, MTPN, NASP, NEO1, PPP1CB, PSMD14, RPL10A, RPS7, U2AF2, VBP1

Column: 41598_2024_51427_MOESM2_ESM.xlsx-16_shMfn1_TMZ_Jensen_Enrichr-Unnamed_221
Caption: DMSO and shMfn1 TMZ cells, respectively, detected in three replicates per condition (Supplementary Dataset **S1**)  Supplementary Dataset S1
Genes (18): ACP1, AP1G1, COPS2, CSF1, EEF1A1, ETFA, FKBP4, HSPA1A, LCP1, NPEPPS, PDCD6, PPP1CB, PSMD13, RAB1A, RANGAP1, RBBP7, SNRPA, USP5

Column: 41598_2024_51427_MOESM2_ESM.xlsx-16_shMfn1_TMZ_Jensen_Enrichr-Unnamed_222
Caption: DMSO and shMfn1 TMZ cells, respectively, detected in three replicates per condition (Supplementary Dataset **S1**)  Supplementary Dataset S1
Genes (18): ACLY, ARL3, CANT1, CDK2, CSE1L, CSF1, EIF5A, ETFB, FKBP3, MARCKSL1, MCM6, ME1, NPEPPS, PDCD6, RAD23B, RPS8, TUBB6, TXNDC9

Column: 41598_2024_51427_MOESM2_ESM.xlsx-16_shMfn1_TMZ_Jensen_Enrichr-Unnamed_223
Caption: DMSO and shMfn1 TMZ cells, respectively, detected in three replicates per condition (Supplementary Dataset **S1**)  Supplementary Dataset S1
Genes (19): ARL3, CSE1L, DDX1, DUT, EFHD2, GAPDH, HGS, HSP90AA1, KPNB1, MCM3, NAGLU, NPEPL1, PDCD6, PROS1, PTBP1, ROCK2, STX7, TUBB6, UBE2N

Column: 41598_2024_51427_MOESM2_ESM.xlsx-16_shMfn1_TMZ_Jensen_Enrichr-Unnamed_224
Caption: DMSO and shMfn1 TMZ cells, respectively, detected in three replicates per condition (Supplementary Dataset **S1**)  Supplementary Dataset S1
Genes (18): CSE1L, ERC1, GLO1, GPD1, LAMP1, MCM3, MCM4, NAGLU, PDCD6IP, PIN1, PROS1, RAB1B, RPS6, SCPEP1, SMPDL3A, SNRPA, TXNRD1, UBE2D3

Column: 41598_2024_51427_MOESM2_ESM.xlsx-16_shMfn1_TMZ_Jensen_Enrichr-Unnamed_225
Caption: DMSO and shMfn1 TMZ cells, respectively, detected in three replicates per condition (Supplementary Dataset **S1**)  Supplementary Dataset S1
Genes (19): ATP6AP1, CAPZB, CDH2, CLSTN1, CNPY3, COPS8, CUL1, EEF1A2, ERAP1, GMPS, LAMP1, MCM2, MCM4, MCM5, PGLS, PROS1, SRI, TXNDC9, UBE2D3

Column: 41598_2024_51427_MOESM2_ESM.xlsx-16_shMfn1_TMZ_Jensen_Enrichr-Unnamed_226
Caption: DMSO and shMfn1 TMZ cells, respectively, detected in three replicates per condition (Supplementary Dataset **S1**)  Supplementary Dataset S1
Genes (19): ADRM1, ARL3, ATP6AP2, CDH2, CLSTN1, CUL1, DNAJB11, DNM1L, MCM5, MRI1, MTPN, PGD, PLOD3, SAE1, SNRPA1, SPR, SRM, TUBB3, UBE2D3

Column: 41598_2024_51427_MOESM2_ESM.xlsx-16_shMfn1_TMZ_Jensen_Enrichr-Unnamed_227
Caption: DMSO and shMfn1 TMZ cells, respectively, detected in three replicates per condition (Supplementary Dataset **S1**)  Supplementary Dataset S1
Genes (19): ACAT2, AP1G1, CLSTN1, COPE, DNM1, GANAB, GLO1, ILF2, LCP1, MRI1, PLOD2, PLOD3, PTPN11, RAB1A, RUVBL2, SNRPA1, TNPO1, TUBB3, UBE2V2

Column: 41598_2024_51427_MOESM2_ESM.xlsx-16_shMfn1_TMZ_Jensen_Enrichr-Unnamed_228
Caption: DMSO and shMfn1 TMZ cells, respectively, detected in three replicates per condition (Supplementary Dataset **S1**)  Supplementary Dataset S1
Genes (18): ACAT2, ATXN2L, CFL2, CNN2, DNAJC9, EPN2, GMPS, HDAC2, HNRNPAB, HSP90AB1, MCM6, ME1, NEO1, PLOD1, PLOD2, PLOD3, RBBP4, RUVBL2

Column: 41598_2024_51427_MOESM2_ESM.xlsx-16_shMfn1_TMZ_Jensen_Enrichr-Unnamed_229
Caption: DMSO and shMfn1 TMZ cells, respectively, detected in three replicates per condition (Supplementary Dataset **S1**)  Supplementary Dataset S1
Genes (19): ACLY, ACP1, ATOX1, BAG6, CANT1, CFL2, CORO1B, CUL1, DNM2, EIF4E, MCM6, MCM7, PARK7, PGM2, PLOD1, PLOD2, RUVBL1, SLC25A5, SNRPE

Column: 41598_2024_51427_MOESM2_ESM.xlsx-16_shMfn1_TMZ_Jensen_Enrichr-Unnamed_230
Caption: DMSO and shMfn1 TMZ cells, respectively, detected in three replicates per condition (Supplementary Dataset **S1**)  Supplementary Dataset S1
Genes (18): APEH, ASS1, CFL1, DCT, ERC1, GAPDH, HMGB2, HSP90B1, ILF3, MRI1, PARK7, PLOD1, PRKG1, ROCK2, RUVBL1, STIP1, UBE2V1, WASF2

Column: 41598_2024_51427_MOESM2_ESM.xlsx-16_shMfn1_TMZ_Jensen_Enrichr-Unnamed_231
Caption: DMSO and shMfn1 TMZ cells, respectively, detected in three replicates per condition (Supplementary Dataset **S1**)  Supplementary Dataset S1
Genes (19): ACAT2, APEH, ATP6V1B2, BAG6, CFL1, EIF4B, HMGB1, IDH3A, LAMP2, MCM2, NUCLEOLIN, PARK7, PFKL, PGLS, PPIB, RPL10A, SDCBP, SMPDL3A, WBP2

Column: 41598_2024_51427_MOESM2_ESM.xlsx-16_shMfn1_TMZ_Jensen_Enrichr-Unnamed_232
Caption: DMSO and shMfn1 TMZ cells, respectively, detected in three replicates per condition (Supplementary Dataset **S1**)  Supplementary Dataset S1
Genes (19): APEH, BCL2L13, CORO1B, DNM1L, EIF5A, ERP29, ESD, FKBP4, KPNA4, LAMP2, MARCKS, MARCKSL1, MCM2, MYH9, PPP1CB, PRPS2, RAB1B, RPL10A, YBX1

Column: 41598_2024_51427_MOESM2_ESM.xlsx-16_shMfn1_TMZ_Jensen_Enrichr-Unnamed_233
Caption: DMSO and shMfn1 TMZ cells, respectively, detected in three replicates per condition (Supplementary Dataset **S1**)  Supplementary Dataset S1
Genes (18): ACTR2, ELAVL1, FKBP9, HSP90B1, KPNA3, KPNA4, LCP1, MTPN, NPEPPS, PPP1CB, PSAP, RPL10A, SRSF1, STIP1, TNPO1, TXNL1, VAPA, VCL

Column: 41598_2024_51427_MOESM2_ESM.xlsx-16_shMfn1_TMZ_Jensen_Enrichr-Unnamed_234
Caption: DMSO and shMfn1 TMZ cells, respectively, detected in three replicates per condition (Supplementary Dataset **S1**)  Supplementary Dataset S1
Genes (19): AP2M1, ATP6V1A, BAG6, EIF3L, EIF5B, ERAP1, FKBP4, G3BP1, HDAC2, KPNA3, LMNB1, NEO1, NPEPPS, PLTP, PPP1CB, RAB1A, SLC25A5, SRI, TUBB6

Column: 41598_2024_51427_MOESM2_ESM.xlsx-16_shMfn1_TMZ_Jensen_Enrichr-Unnamed_235
Caption: DMSO and shMfn1 TMZ cells, respectively, detected in three replicates per condition (Supplementary Dataset **S1**)  Supplementary Dataset S1
Genes (19): ADRM1, AP2M1, ATP6V1D, BCL2L13, COPB2, EIF3I, ESD, FKBP3, HDAC2, HSP90AA1, MET, NAGLU, NPEPPS, PGM1, PLS1, PPM1F, ROCK2, RPS4X, TUBB6

Column: 41598_2024_51427_MOESM2_ESM.xlsx-16_shMfn1_TMZ_Jensen_Enrichr-Unnamed_236
Caption: DMSO and shMfn1 TMZ cells, respectively, detected in three replicates per condition (Supplementary Dataset **S1**)  Supplementary Dataset S1
Genes (19): ADSL, CANT1, FDPS, GLOD4, KPNB1, LAMP1, MAP2K1, NAGLU, PLS1, PRKG1, PSAP, PTPN11, RBM3, SLC25A4, SRM, STIP1, TUBB6, VCP, WBP2

Column: 41598_2024_51427_MOESM2_ESM.xlsx-16_shMfn1_TMZ_Jensen_Enrichr-Unnamed_237
Caption: DMSO and shMfn1 TMZ cells, respectively, detected in three replicates per condition (Supplementary Dataset **S1**)  Supplementary Dataset S1
Genes (19): API5, CDC42, CDH2, DNAJA2, G3BP1, IDH3A, IGFBP7, LAMP1, MAP2K1, NAGLU, PDCD6IP, PSMD12, PTBP1, RAB1A, ROCK2, RPS9, SNRPA, SRSF1, TPD52L2

Column: 41598_2024_51427_MOESM2_ESM.xlsx-16_shMfn1_TMZ_Jensen_Enrichr-Unnamed_238
Caption: DMSO and shMfn1 TMZ cells, respectively, detected in three replicates per condition (Supplementary Dataset **S1**)  Supplementary Dataset S1
Genes (19): ASS1, CANT1, CASP8, CDH2, COPA, ESD, FUS, HSP90AA1, LAMP1, PLTP, RPL36A, RPS7, RPS9, SELENBP1, STUB1, TUBB3, TXNDC9, VBP1, WBP2

Column: 41598_2024_51427_MOESM2_ESM.xlsx-16_shMfn1_TMZ_Jensen_Enrichr-Unnamed_239
Caption: DMSO and shMfn1 TMZ cells, respectively, detected in three replicates per condition (Supplementary Dataset **S1**)  Supplementary Dataset S1
Genes (19): AHSA1, CDH2, DNAJA1, FRRS1, GANAB, HSPA4, P4HB, PPM1F, PSAP, PSMD11, RAB1B, RAB5C, RPS7, RUVBL2, SPR, TPM4, TUBB3, TXNDC5, VBP1

Column: 41598_2024_51427_MOESM2_ESM.xlsx-16_shMfn1_TMZ_Jensen_Enrichr-Unnamed_240
Caption: DMSO and shMfn1 TMZ cells, respectively, detected in three replicates per condition (Supplementary Dataset **S1**)  Supplementary Dataset S1
Genes (18): ARL3, CASP3, CBX3, CDC42, CFL2, EIF3M, IGFBP7, PFKM, PUF60, RAB1B, RANGAP1, RBM8A, RUVBL2, SRSF1, TPM3, TPM4, TRAPPC3, TUBB3

Column: 41598_2024_51427_MOESM2_ESM.xlsx-16_shMfn1_TMZ_Jensen_Enrichr-Unnamed_241
Caption: DMSO and shMfn1 TMZ cells, respectively, detected in three replicates per condition (Supplementary Dataset **S1**)  Supplementary Dataset S1
Genes (17): API5, CFL2, EIF3A, GANAB, GLO1, MARCKS, NEO1, NONO, PLTP, PSMD14, RAD23B, RBBP4, RPS8, RUVBL1, RUVBL2, TPM3, TYRP1

Column: 41598_2024_51427_MOESM2_ESM.xlsx-16_shMfn1_TMZ_Jensen_Enrichr-Unnamed_242
Caption: DMSO and shMfn1 TMZ cells, respectively, detected in three replicates per condition (Supplementary Dataset **S1**)  Supplementary Dataset S1
Genes (19): CFL1, CFL2, EIF3B, FUS, GMPS, HSP90AA1, NPEPL1, PKM, PSAT1, PSMD13, PUF60, RPS5, RPS8, RUVBL1, SLC3A2, SRI, TBCA, TXNDC5, U2AF2

Column: 41598_2024_51427_MOESM2_ESM.xlsx-16_shMfn1_TMZ_Jensen_Enrichr-Unnamed_243
Caption: DMSO and shMfn1 TMZ cells, respectively, detected in three replicates per condition (Supplementary Dataset **S1**)  Supplementary Dataset S1
Genes (19): ASNS, CFL1, CUL1, CUL4B, DDX1, EIF2S2, EIF3I, LAMP2, MCM3, NPEPL1, PPM1F, RBBP4, RBBP7, RPS3A, RPS5, RUVBL1, SRI, STX7, TRAPPC3

Column: 41598_2024_51427_MOESM2_ESM.xlsx-16_shMfn1_TMZ_Jensen_Enrichr-Unnamed_244
Caption: DMSO and shMfn1 TMZ cells, respectively, detected in three replicates per condition (Supplementary Dataset **S1**)  Supplementary Dataset S1
Genes (19): API5, APP, ATP1A1, CFL1, COPB1, COPS4, DNAJC9, EEF2, IMPDH2, KPNA4, LAMP2, MARCKSL1, MCM4, MRI1, RAD23B, RPSA, SRM, STX7, U2AF2

Column: 41598_2024_51427_MOESM2_ESM.xlsx-16_shMfn1_TMZ_Jensen_Enrichr-Unnamed_245
Caption: DMSO and shMfn1 TMZ cells, respectively, detected in three replicates per condition (Supplementary Dataset **S1**)  Supplementary Dataset S1
Genes (19): ACAT2, AHCYL2, COPS3, COPS4, CUL1, DUT, FUS, GLOD4, KPNA3, KPNA4, LAMP2, LCP1, MCM5, PGD, RBBP7, RPSA, SELENBP1, THBS1, YWHAZ

Column: 41598_2024_51427_MOESM2_ESM.xlsx-16_shMfn1_TMZ_Jensen_Enrichr-Unnamed_246
Caption: DMSO and shMfn1 TMZ cells, respectively, detected in three replicates per condition (Supplementary Dataset **S1**)  Supplementary Dataset S1
Genes (19): AP2M1, ASNS, COPS3, CORO1B, DNAJA2, EPN2, GANAB, HNRNPA1, KLC1, KPNA3, KPNA4, MCM6, NCALD, NSFL1C, PGD, SNRPA1, SPARC, TUBA4A, TXNRD1

Column: 41598_2024_51427_MOESM2_ESM.xlsx-16_shMfn1_TMZ_Jensen_Enrichr-Unnamed_247
Caption: DMSO and shMfn1 TMZ cells, respectively, detected in three replicates per condition (Supplementary Dataset **S1**)  Supplementary Dataset S1
Genes (18): ACLY, AP2M1, COPS6, DNAJC9, ECI1, EEF2, EIF3G, EIF4E, ERAP1, GAPDH, HSP90B1, HSPD1, KPNA3, NSFL1C, PLS1, PUF60, SFPQ, TUBA4A

Column: 41598_2024_51427_MOESM2_ESM.xlsx-16_shMfn1_TMZ_Jensen_Enrichr-Unnamed_248
Caption: DMSO and shMfn1 TMZ cells, respectively, detected in three replicates per condition (Supplementary Dataset **S1**)  Supplementary Dataset S1
Genes (19): ACLY, ADRM1, AP2M1, BAG6, CDC42, COPS4, COPS5, COPS6, CORO1C, EIF3H, LCP1, MAP2K1, MCM3, MET, MINPP1, NUDT5, PLS1, RBBP4, WASF2
